Paper: PMC12639988
Gene lists read by software from the paper's tables and supplementary files (Rummagene). Names were converted to human gene symbols, whatever the organism studied; row order is not kept.

Column: 12967_2025_7338_MOESM1_ESM.xlsx-Table_S16-Unnamed_8; 12967_2025_7338_MOESM1_ESM.xlsx-Table_S16-Unnamed_11
Genes (44): ABCB1 ADA ADRB1 ADRB2 ATP6V1A C1R CALCRL ESR1 ESR2 FCGR1A FCGR3B FDPS ICAM1 IFNAR1 IFNAR2 IL12A ITGA4 JAK1 JAK2 KEAP1 KLKB1 MS4A1 NR3C1 OPRL1 PARP1 PDF PLAT PNP POLE POLE3 POLE4 PTPN4 PTPRE PTPRS RRM1 RRM2B S1PR1 S1PR3 S1PR5 SPHK1 SRD5A1 TNF TOP2B TYK2

Column: 12967_2025_7338_MOESM1_ESM.xlsx-Table_S17-Table_S17_Mendelian_Randomization_Results_for_Drug_Target_Genes_Associated_With_Breast_Cancer_Risk_and_Colocalization_Evidence
Genes (44): ABCB1 ADA ADRB1 ADRB2 ATP6V1A CALCRL ESR1 ESR2 FCGR1A FCGR3B FDPS HDAC1 HRH1 ICAM1 IFNAR1 IFNAR2 IL12A ITGA4 JAK1 JAK2 KEAP1 KLKB1 MS4A1 NR3C1 OPRL1 PARP1 PDF PLAT PNP POLE3 POLE4 PTPN4 PTPRE PTPRS RRM1 RRM2B S1PR1 S1PR3 S1PR5 SPHK1 SRD5A1 TNF TOP2B TYK2

Column: 12967_2025_7338_MOESM1_ESM.xlsx-Table_S23-Table_S23_the_significant_shared_risk_genes_In_cross-tissue_and_single-tissue_TWAS_analysis_in_breast_cancer
Genes (14): ADCY3 AP1AR CASP8 CENPO FLACC1 IGFBP2 MAFF NHEJ1 PLA2G6 RALB SLC16A8 TMEM184B TTC28 XBP1

Column: 12967_2025_7338_MOESM1_ESM.xlsx-Table_S25-Table_S25_Significant_Shared_Risk_Genes_In_Cross-tissue_and_Single-tissue_TWAS_Analysis_in_Ulcerative_Colitis
Genes (5): ARPC2 CXCR1 CXCR2 PIM3 PNKD

Column: 12967_2025_7338_MOESM1_ESM.xlsx-Table_S26-Table_S26_Significant_Shared_Risk_Genes_In_Cross-tissue_and_Single-tissue_TWAS_Analysis_in_Migraine
Genes (9): ACTR1B ANKRD12 CCDC134 LYG1 MEI1 MRTFA REV1 XRCC6 ZRANB3
